Paper: PMC12532825
Gene lists read by software from the paper's tables and supplementary files (Rummagene). Names were converted to human gene symbols, whatever the organism studied; row order is not kept.

Column: 12575_2025_298_MOESM1_ESM.xlsx-Supplementary_Table2-Unnamed_2
Genes (240): TBX1 GNB1L ABCC5 ZBTB9 TMEM17 ITGA1 RASA2 PLAC9 GOLGA8A DIABLO L3MBTL3 IRF3 ARFGAP3 CASP8 LMTK2 ZNF292 LIMA1 TTK B3GAT1 BLTP3A MRPS34 SCP2 RPS6KL1 PTRH1 MTERF4 KIFC1 AMT NSA2 TNRC6B VAMP8 CYP21A2 TRIM59 STXBP1 B3GNT9 XPO6 FHIP1A WASHC3 DVL3 DAXX ZBTB35 EIF3K TBKBP1 SKAP1 PHAF1 DEDD2 MARVELD1 ATF6B DNTTIP1 KLF13 LMNA ZKSCAN3 EFHD1 CRTC2 SMC4 ENTPD6 REELD1 ZNF236 TUBA1B C9orf78 TMEM106C ATF1 ULK3 ZNF573 H2BC11 FAM111B PPP1R11 TPD52L2 PPP1R14A TAPBP CFAP44 RETSAT SLC39A1 LAPTM4A COX6B1 SREBF1 POU5F1 SERF1A CTBP2 BCKDHA CBY1 NUDT11 HAUS6 SLC7A3 RHOD ATOH8 FLOT1 UBN1 ZBTB38 DNMT3B HKDC1 MMP24 MBD2 KPNA4 EEFSEC MMP15 CERS5 ABHD12 NUCKS1 FPGS TRIM26 ZFP57 GGCX OTX1 GMPPB C1QL4 HLA-DPA1 TRIM8 PYGB TSPOAP1 CBX1 RAD9A SCRIB AGER VPS29 ISOC2 PBXIP1 HAUS4 TELO2 ECHDC2 SIPA1L3 TMEM91 NEK6 APOM TFAP4 GDI2 SERF1B RAD54L TUBA1C ZSWIM1 TASOR2 ZDHHC7 CASP10 TACC1 GTF2H2 TET2 HELZ2 TBX6 NSUN4 RNF123 C4B UBLCP1 TP53 ZBTB7B LAMC1 PM20D1 DIDO1 INAFM2 MOCS3 MDH1 FLACC1 LY6G6C BNIP2 PACSIN3 TMEM204 TCF7L2 SLC4A7 UBE2C CREB3L4 CHEK2 TTC16 EEF1AKMT2 ZNF101 PGBD1 GP9 MUC1 PDLIM5 ETV2 ACP3 BORCS7 RPA2 ZNF607 NEU1 DHX36 PIK3C2B APMAP TRIM10 PAFAH1B3 UQCC1 BTBD2 RCCD1 BRI3 DMAC2 POLI RPS3A CPSF7 CCHCR1 SEPTIN2 ZNF585A PROSER3 RBM23 AP5B1 ZBTB22 HAAO ARL5B TBPL1 ZKSCAN4 SOCS5 SF3B2 HLA-E CENPS WFDC10B LPAR2 PPL ITGB3 DENND6A ASRGL1 FAAH WFDC3 CD160 WTAP HVCN1 FGF11 ZNF217 MMP24OS RGS17 MYO5C PBX2 SUPV3L1 PLOD1 ZNF23 GTF2A2 SIK2 SLC68A1 MED31 ELOVL4 SACK1C SESN1 MARCHF5 MAP2K1 C4A PPP1CC NICN1 MAEA GATAD2A SNRPC PARPBP GATAD2B KCTD13 RAB29 IRX4

Column: 12575_2025_298_MOESM1_ESM.xlsx-Supplementary_Table2-Unnamed_4
Genes (239): NEK6 SUPV3L1 TUBA1B MTERF4 AMT MAEA ECHDC2 AGER KLF13 EEF1AKMT2 CBY1 CCHCR1 H2BC11 CYP21A2 TASOR2 RNF123 SCP2 TET2 DNTTIP1 PPL SREBF1 ZBTB38 TMEM91 CFAP44 TACC1 ZBTB22 TBPL1 NEU1 PLAC9 ZNF217 HLA-DPA1 SNRPC LY6G6C EEFSEC DEDD2 GMPPB SLC68A1 APOM DMAC2 SESN1 TBX1 FAAH CHEK2 ISOC2 POLI SERF1B HAUS4 ITGB3 CBX1 PPP1CC GATAD2A INAFM2 DAXX NUCKS1 C4A UBE2C BLTP3A TUBA1C HAAO TFAP4 CERS5 WASHC3 CRTC2 RGS17 BORCS7 TMEM204 CASP8 CD160 ZBTB9 SMC4 NSUN4 RPS3A ZFP57 VPS29 B3GNT9 REELD1 PM20D1 LAMC1 CREB3L4 GTF2H2 SCRIB PHAF1 SOCS5 APMAP RETSAT TTK DENND6A RAD9A ABHD12 RBM23 PDLIM5 ZDHHC7 UBLCP1 LIMA1 MYO5C SIK2 TMEM17 ELOVL4 ZNF292 ZNF573 NSA2 UQCC1 MMP24 PROSER3 MARVELD1 HVCN1 OTX1 ZKSCAN3 RPA2 MAP2K1 PARPBP RAD54L MED31 ABCC5 MMP24OS ZNF236 ARL5B TP53 CTBP2 SLC7A3 RCCD1 PGBD1 CPSF7 RPS6KL1 NUDT11 RAB29 WTAP IRX4 EIF3K FHIP1A ETV2 SACK1C L3MBTL3 ULK3 SLC39A1 POU5F1 TELO2 FGF11 FPGS DNMT3B MARCHF5 LMTK2 MBD2 KPNA4 GDI2 GNB1L KIFC1 GOLGA8A ARFGAP3 LAPTM4A WFDC10B UBN1 HAUS6 ZNF607 MMP15 TSPOAP1 PAFAH1B3 C4B BTBD2 SIPA1L3 ASRGL1 B3GAT1 TAPBP HELZ2 ACP3 ZSWIM1 GP9 ZNF101 PPP1R14A TPD52L2 FLACC1 TRIM10 TCF7L2 TRIM59 IRF3 TRIM26 TNRC6B DHX36 SKAP1 ITGA1 C9orf78 TBKBP1 HLA-E XPO6 PLOD1 ZKSCAN4 TMEM106C GTF2A2 ZNF23 VAMP8 GGCX GATAD2B PPP1R11 ZBTB7B ENTPD6 PIK3C2B HKDC1 PYGB DIABLO TRIM8 MDH1 RASA2 SLC4A7 WFDC3 RHOD LMNA SF3B2 DIDO1 NICN1 ZBTB35 MRPS34 FLOT1 MUC1 PTRH1 AP5B1 FAM111B CASP10 STXBP1 SERF1A PACSIN3 ATF6B PBXIP1 TTC16 ATOH8 CENPS KCTD13 TBX6 ZNF585A PBX2 COX6B1 BRI3 ATF1 EFHD1 MOCS3 BCKDHA C1QL4 BNIP2 LPAR2 DVL3

Column: 12575_2025_298_MOESM1_ESM.xlsx-Supplementary_Table3-Unnamed_1
Genes (178): BRD10 SOS2 GTF2I CCP110 OTUD4 UTY MBTD1 RBBP6 ZNF543 KLHL28 NUP153 ZRANB2 HNRNPU RASA2 MED17 PHF10 GABPA DPP8 RC3H1 SMAD5 ZNF708 ZBTB11 ZDHHC17 VPS13C TNRC6A THOC2 ARK2N RNF217 ETV3 ZNF160 BTAF1 KDM5B LINS1 FRS2 CEP135 USP7 ZXDB MATR3 SENP7 SPOPL ALS2 CREBZF GOSR1 PAN3 PDE8A KIDINS220 CENPC BIRC6 RBM12B TENT2 TRMT13 BIRC2 SOCS5 CWC22 PRDM2 DDI2 MED13L ASH1L ZMYM6 E2F6 CELF1 RIF1 RNF169 DENND6A BLTP1 PLEKHA1 FUBP3 MTPAP FGFR1OP2 MAP3K2 ZC3H11A SON MIDEAS SCAF8 ARID4A FBXW7 NUP160 ZNF891 ARID4B FMR1 MGA PHIP CCNT1 KANSL3 SETX RBM25 N4BP2 PRP4K BOD1L1 SCAF11 KATNBL1 NR2C2 MAP4K5 SP3 PKN2 STAG2 CHD9 PRPF38B BAZ2B TYW5 MEF2A SREK1 AP4E1 TUBE1 EPC2 ORC2 DOP1A MAP3K7 USP37 TOPORS DIP2B FBXO11 SDE2 BAZ2A FAM76B MON2 ADNP ICE2 ANAPC1 BPTF PTAR1 CHD2 SRSF10 SRSF11 ZNF791 GORAB REV1 ZNF254 ZNF426 ITSN2 DDX3X GPATCH2L CCNT2 ZFP91 SPAG9 ZNF146 STRN3 EPC1 BCLAF1 CNOT2 ORC4 PURB DDX17 ZNF548 SAXO6 ZNF43 CPSF7 GNA13 SIRT1 ZNF207 MAML1 TAOK1 KDM3A TAF1 YTHDC1 PPP4R3B DDX3Y MARCHF7 SMC5 ZNF280D ZBED5 DDX46 LEMD3 ARIH1 INO80D DNAJC27 PAXBP1 KBTBD2 FNBP4 DCUN1D4 TET2 ZNF451 SHPRH ATAD2B GTF3C3 TOGARAM1 SMG1 RLF
